Gene lists read by software from the paper's tables and supplementary files (Rummagene). Names were converted to human gene symbols, whatever the organism studied; row order is not kept.

Genes (6): C5 C6 C3 C4A C2 C7
Column: JHE2019-9486070.nxml--Unnamed_0; JHE2019-9486070.nxml--Criteria
Caption: by averaging the entries on each row of normalized X˜S˜. w˜criteria is presented in **Table 7**  Fuzzy criteria weights w˜criteria=w˜1,w˜2,…,w˜n determined with F-AHPC1C2C3C4C5C6C7C8

Paper: PMC6885823
